Paper: PMC5836539 (part 13 of 13)
Source: Rummagene, which extracts columns of genes from supplementary tables. Genes are given as human symbols even where the study used another organism, and not in the table's order.

Column: MSB-14-e7858-s003.xlsx-Pho_Intact_cells_Drug_28vs24-Unnamed_4
Caption: EV1A–C. The TPP experiments and analyses are summarized in Table 1 and Fig EV1D (**Dataset EV1**)  Dataset EV1  Click here for additional data file
Genes (2178): AAGAB, AAK1, ABCC5, ABCF1, ABI1, ABI2, ABL1, ABL2, ABLIM3, ABR, ABRAXAS1, ABRAXAS2, ACACA, ACAP2, ACBD3, ACIN1, ACLY, ACOT7, ACSS2, ACTL6A, ACTR10, ADAR, ADD1, ADD3, ADH5, ADNP, ADRM1, AEBP2, AFAP1L1, AFDN, AFF1, AFF4, AFTPH, AGAP1, AGAP3, AGFG1, AHCTF1, AHNAK, AHNAK2, AIFM1, AK2, AKAP10, AKAP11, AKAP12, AKAP13, AKAP9, AKIRIN2, AKR7A2, AKT1, AKT1S1, AKT2, AKT3, AKTIP, ALAD, ALDOA, ALKBH5, ALS2, AMOT, AMPD2, AMPH, ANAPC1, ANAPC2, ANAPC4, ANK2, ANKHD1, ANKIB1, ANKRD17, ANKRD28, ANKRD54, ANKS1A, ANKZF1, ANLN, ANP32B, ANXA1, ANXA2, AP3B1, AP3B2, AP3D1, APBA1, APC, APEH, API5, APIP, APPL1, ARAF, ARAP1, ARFGAP1, ARFGAP2, ARFGAP3, ARFGEF1, ARFGEF2, ARFIP1, ARGLU1, ARHGAP1, ARHGAP12, ARHGAP15, ARHGAP17, ARHGAP21, ARHGAP24, ARHGAP29, ARHGAP31, ARHGAP32, ARHGAP35, ARHGAP5, ARHGEF10, ARHGEF11, ARHGEF12, ARHGEF17, ARHGEF18, ARHGEF2, ARHGEF35, ARHGEF40, ARHGEF5, ARHGEF7, ARID1A, ARID4A, ARID4B, ARK2N, ARL6IP4, ARMC1, ARMC9, ARMCX3, ARNT, ARPC1B, ARPC5L, ARPP19, ARRB1, ASAP1, ASAP2, ASF1A, ASF1B, ASH2L, ASMTL, ASPM, ASPSCR1, ATF2, ATF7, ATF7IP, ATG16L1, ATG2B, ATG4B, ATG9A, ATL1, ATM, ATN1, ATOX1, ATP2B1, ATP6V0A2, ATR, ATRIP, ATRX, ATXN1, ATXN1L, ATXN2, ATXN2L, ATXN7L3, AVEN, AVL9, AXIN1, BABAM1, BACC1, BACH1, BAD, BAG3, BAG6, BAIAP2, BAIAP2L1, BAIAP2L2, BAP1, BAZ1A, BAZ1B, BAZ2A, BCAR3, BCAS3, BCCIP, BCKDHA, BCKDK, BCL10, BCL2L13, BCL7C, BCL9, BCL9L, BCLAF1, BCR, BECN1, BICC1, BICD2, BIN1, BIRC6, BIRC7, BLOC1S3, BLTP3A, BLTP3B, BMP2K, BMS1, BNIP2, BOD1L1, BOP1, BORCS6, BORCS8, BRAF, BRAP, BRCA1, BRD2, BRD3, BRD4, BRD7, BRD8, BRD9, BRME1, BRSK2, BSG, BUB1, BUD13, BYSL, BZW2, C11orf96, C12orf43, C17orf75, C1QBP, C1orf174, C1orf198, C1orf21, C1orf35, C1orf52, C2CD5, C7orf25, C9orf78, CAAP1, CABLES1, CACTIN, CAD, CADPS, CALD1, CALM1, CALU, CAMK2D, CAMK4, CAMKK2, CAMSAP1, CAMSAP2, CAND1, CANX, CAP1, CAP2, CAPG, CAPS, CAPZA1, CARHSP1, CARMIL1, CARS1, CASC3, CASP2, CAST, CAV2, CAVIN1, CBARP, CBFA2T2, CBFB, CBL, CBX1, CBX3, CBX8, CBY1, CC2D1B, CC2D2B, CCAR1, CCAR2, CCDC137, CCDC43, CCDC50, CCDC6, CCDC82, CCDC86, CCDC88A, CCDC9, CCDC92, CCDC97, CCDC9B, CCM2, CCNH, CCNK, CCNL1, CCNT2, CCNYL1, CCP110, CCT2, CCT8, CD276, CD2BP2, CD44, CDC16, CDC23, CDC25B, CDC26, CDC42BPA, CDC42BPB, CDC42EP3, CDC42EP4, CDK12, CDK13, CDK14, CDK16, CDK17, CDK18, CDK5RAP2, CDK7, CDS2, CDV3, CDYL, CEBPZ, CENPA, CENPB, CENPC, CEP131, CEP152, CEP170, CEP170B, CEP350, CEP43, CEP55, CEP76, CERT1, CETN2, CFAP97, CFL1, CHAF1A, CHAF1B, CHAMP1, CHD1, CHD2, CHD4, CHD8, CHEK2, CHLSN, CHML, CHMP2B, CHMP3, CHRAC1, CHTF18, CIC, CIRSR, CIT, CITED1, CLASP1, CLASP2, CLASRP, CLCN6, CLCN7, CLEC16A, CLIC4, CLINT1, CLIP1, CLIP2, CLMN, CLN6, CLNS1A, CLSPN, CLTA, CLTC, CMTR1, CNOT12, CNOT2, CNOT4, CNP, COBLL1, COG1, COG3, COG7, COL11A1, COL19A1, COPA, COPB2, COPE, COPG1, COPRS, COPS3, CPD, CPNE1, CPSF2, CRACD, CREB1, CRELD2, CRK, CRKL, CROCC, CRTC1, CRTC2, CRTC3, CRY1, CRYBG3, CRYZL1, CSNK2B, CSRP1, CSTF2, CSTF3, CTDP1, CTIF, CTNNA1, CTNNBL1, CTNND1, CTPS1, CTPS2, CTR9, CTTN, CTTNBP2, CTTNBP2NL, CUL4A, CWC22, CWC27, CXorf38, CYCS, DAB2, DAB2IP, DAP, DAPK3, DARS1, DAXX, DBN1, DBNL, DBR1, DCAF1, DCAF6, DCAF8, DCK, DCLRE1C, DCP1A, DCP1B, DCPS, DCTN2, DDB2, DDI2, DDX1, DDX17, DDX20, DDX21, DDX23, DDX24, DDX39B, DDX41, DDX42, DDX46, DDX51, DDX54, DDX55, DDX59, DEF6, DENND1A, DENND2B, DENND4A, DENND4C, DENND5A, DENR, DFFA, DGCR8, DHRS11, DHX16, DHX29, DHX34, DHX57, DIAPH1, DIDO1, DIP2B, DIS3L2, DKC1, DLC1, DLG1, DLGAP4, DMAP1, DMTN, DMWD, DMXL1, DMXL2, DNAJA4, DNAJB6, DNAJC1, DNAJC17, DNAJC2, DNAJC21, DNAJC5, DNM1L, DNMT1, DNMT3A, DNPH1, DNTTIP2, DOCK10, DOCK5, DOCK7, DOCK9, DOP1B, DPF2, DPH7, DPYSL2, DPYSL3, DR1, DRAP1, DSG2, DSN1, DST, DTD1, DTX3L, DUSP22, DVL3, DYNC1H1, DYNC1I2, DYNC1LI1, DYNC1LI2, DZIP3, EAF1, EAPP, EBAG9, EDC3, EDC4, EEA1, EEF1B2, EEF1D, EEF2, EEF2K, EEIG2, EFHD2, EHBP1, EHBP1L1, EHD2, EIF1AD, EIF2A, EIF2AK1, EIF2AK4, EIF2B2, EIF2B5, EIF2S2, EIF3A, EIF3B, EIF3F, EIF3G, EIF3H, EIF3J, EIF4A3, EIF4B, EIF4E, EIF4E2, EIF4EBP1, EIF4ENIF1, EIF4G1, EIF4G2, EIF4G3, EIF5, EIF5B, EIF6, EIPR1, ELAC2, ELAVL1, ELMO1, ELOA, ELP1, EML2, EML3, EML4, ENAH, ENO1, ENO2, ENSA, ENTR1, EP300, EPB41, EPB41L1, EPB41L2, EPB41L3, EPN1, EPN2, EPRS1, EPS15, EPS15L1, EPS8, ERBIN, ERC1, ERCC5, ERCC6, ERCC6L, ERF, ERICH1, ERRFI1, ESF1, ESYT2, ETV3, ETV6, EVC, EVI5, EXOC1, EXOC2, EXOC4, EXOC7, EXOC8, EXOSC7, EXOSC9, FAF1, FAHD1, FAM110B, FAM114A2, FAM117A, FAM117B, FAM133A, FAM219A, FAM53B, FAM53C, FAM76B, FAM89A, FAM91A1, FANCD2, FARP1, FASN, FBF1, FBXL19, FBXO4, FBXO42, FBXO6, FBXW8, FBXW9, FCHO2, FCHSD1, FERMT2, FGD1, FGD4, FHOD1, FILIP1, FIP1L1, FKBP15, FKBP3, FKBP4, FLCN, FLII, FLNA, FLNB, FLYWCH2, FMN1, FMNL2, FMNL3, FNBP1, FNBP1L, FNBP4, FNTA, FOSL1, FOXJ2, FOXK1, FRA10AC1, FRMD4A, FRMD4B, FRMD6, FSIP1, FTH1, FTO, FTSJ1, FTSJ3, FUBP1, FUNDC1, FXR1, FXR2, G3BP1, G3BP2, GAB1, GAB2, GABPA, GAK, GAPDH, GAPVD1, GAREM1, GAS2L1, GAS7, GATAD2A, GBF1, GCFC2, GFPT1, GGA3, GGNBP2, GIGYF1, GIGYF2, GIT1, GIT2, GJB1, GLCCI1, GLYR1, GMPS, GNAS, GNG12, GNL1, GOLGA3, GOLGA4, GOLGA5, GOLGB1, GORASP2, GPALPP1, GPATCH2, GPATCH8, GPBP1L1, GPCPD1, GPHN, GPI, GPKOW, GPN1, GPRASP2, GPRIN1, GPS1, GRAMD4, GRIP1, GRIPAP1, GRK2, GSDMD, GSK3B, GSS, GTF2F1, GTF2F2, GTF2I, GTF3C1, GTF3C3, GTF3C4, GTPBP1, GTSE1, GYG2, GYS1, GZF1, H1-10, H1-2, H1-4, H1-5, HABP4, HACD3, HACE1, HARS2, HCFC1, HDAC1, HDAC2, HDAC3, HDAC4, HDAC5, HDAC7, HDGF, HDGFL2, HDLBP, HEATR3, HEATR5B, HEATR6, HECTD1, HELZ, HELZ2, HERC1, HERC2, HEXIM2, HINT1, HIRIP3, HIVEP1, HK2, HLA-A, HLCS, HMG20A, HMGCS1, HMGN1, HMGN3, HMGXB4, HMOX1, HNRNPA1, HNRNPA3, HNRNPAB, HNRNPC, HNRNPD, HNRNPDL, HNRNPH1, HNRNPK, HNRNPL, HNRNPLL, HNRNPU, HNRNPUL1, HNRNPUL2, HOMER3, HP1BP3, HPS4, HPS5, HS1BP3, HSF1, HSP90AA1, HSP90AB1, HSP90B1, HSPA14, HSPA4, HSPB1, HSPD1, HSPH1, HTATSF1, HTT, HUWE1, IARS1, IBTK, IFI16, IFT43, IFT54, IGF2BP1, IGF2BP2, IGF2R, IKBKG, ILF3, ILKAP, ILRUN, IMPACT, IMPDH2, INF2, INPP5F, INTS13, INTS3, IP6K1, IPO5, IQGAP1, IRF2BP1, IRF2BP2, IRF2BPL, IRF3, IRS2, ISCU, ITFG2, ITPKB, ITPRID2, ITSN2, IVNS1ABP, IWS1, JMJD1C, JMY, JPH1, JPT1, JUND, KANK1, KANK2, KAT6A, KATNA1, KAZN, KCNAB2, KCTD12, KCTD15, KDM1A, KDM1B, KDM2A, KDM3B, KDM5C, KGD4, KHDC4, KHDRBS1, KHSRP, KIAA0930, KIAA1143, KIAA1191, KIDINS220, KIF13A, KIF13B, KIF15, KIF1B, KIF1C, KIF23, KIF3A, KIF4A, KIFAP3, KIZ, KLC1, KLC2, KLC4, KLHDC4, KLHL22, KMT2C, KMT2D, KPNA3, KPNA4, KRI1, KTI12, L1CAM, L3MBTL2, LARP1, LARP1B, LARP4, LARP4B, LARP7, LAS1L, LASP1, LCP1, LDHA, LDHB, LENG1, LEO1, LGALS1, LGALSL, LIG1, LIG3, LIMA1, LIMCH1, LIMD1, LIN52, LMNA, LMO7, LPIN1, LPIN2, LPIN3, LPP, LPXN, LRBA, LRCH1, LRCH3, LRMDA, LRRC47, LRRFIP1, LRRFIP2, LRWD1, LSM12, LSM14A, LSR, LUC7L, LUC7L2, LUZP1, LYAR, LYSMD2, LYST, LZTS1, M6PR, MACF1, MACIR, MAD1L1, MAD2L1BP, MADD, MAGEA10, MAGEA4, MAGEC1, MAGED2, MAGI1, MAK16, MAP1A, MAP1B, MAP1S, MAP2, MAP2K1, MAP2K2, MAP3K1, MAP3K11, MAP3K15, MAP3K2, MAP3K3, MAP3K7, MAP4, MAP4K2, MAP4K4, MAP4K5, MAP7D1, MAP7D3, MAP9, MAPK1, MAPK14, MAPK3, MAPRE1, MAPRE2, MAPRE3, MAPT, MARCKS, MARCKSL1, MARK2, MARK3, MAST2, MAST3, MAT2B, MATR3, MAVS, MBP, MCAM, MCC, MCM2, MCM3, MCM4, MCM6, MCMBP, MCRIP1, MCRS1, MDC1, MDH1, MDN1, MDP1, MEAK7, MECP2, MED1, MED12, MED13, MED13L, MED14, MED19, MED24, MED9, MEF2A, MEF2C, MEF2D, MELK, MEPCE, METTL1, METTL22, METTL3, MEX3C, MFAP1, MFSD6, MGA, MGRN1, MIA2, MIB2, MICAL1, MICAL3, MICALL1, MICALL2, MID1, MIDEAS, MIEF1, MIER1, MINK1, MIOS, MITF, MKI67, MKNK1, MLANA, MLF2, MLIP, MLLT1, MLPH, MLXIP, MME, MNAT1, MOCS2, MON1A, MON1B, MON2, MORC2, MORC3, MOSPD2, MPHOSPH8, MPLKIP, MPRIP, MPST, MRE11, MREG, MRGBP, MRTFA, MRTFB, MRTO4, MSANTD2, MSH6, MSN, MSTO1, MTA2, MTCL2, MTDH, MTFR1L, MTMR1, MTMR10, MTMR3, MTMR6, MTOR, MTPN, MTSS2, MTUS1, MUS81, MVP, MYBBP1A, MYCBP2, MYEF2, MYG1, MYH10, MYH14, MYH9, MYO18A, MYO1C, MYO9B, N4BP1, NAA10, NAA15, NAA30, NAB1, NAB2, NACA, NAF1, NAGK, NANS, NAP1L1, NAP1L4, NAPRT, NARS1, NASP, NAV1, NAV2, NBEA, NBN, NBR1, NCAM1, NCAPD3, NCAPG, NCAPH2, NCBP1, NCBP3, NCK1, NCOA1, NCOA2, NCOA3, NCOA5, NCOA6, NCOA7, NCOR1, NCOR2, NDE1, NDRG1, NDRG2, NDRG3, NECAP2, NEDD4, NEDD4L, NEFL, NEK1, NEK9, NELFA, NELFB, NELFE, NEMF, NF1, NFATC2, NFATC2IP, NFIB, NFIC, NFIX, NFKB1, NFX1, NFYA, NGFR, NGRN, NHERF1, NHSL1, NHSL3, NIBAN1, NIBAN2, NIFK, NIPBL, NKAP, NKTR, NMD3, NME1, NMNAT1, NMT1, NMT2, NOB1, NOC2L, NOL12, NOL8, NOLC1, NONO, NOP14, NOP2, NOP56, NOP58, NOP9, NOPCHAP1, NOTCH2, NPAT, NPHP4, NPM1, NQO1, NRBF2, NRBP1, NRBP2, NRDC, NSFL1C, NSRP1, NSUN2, NTHL1, NUBP1, NUCKS1, NUCLEOLIN, NUDC, NUF2, NUFIP2, NUMA1, NUMB, NUMBL, NUP153, NUP160, NUP205, NUP35, NUP42, NUP50, NUP88, NUP93, NUP98, OBI1, OGA, OGFR, OPA1, OPTN, OSBP, OSBPL11, OSBPL1A, OSBPL3, OSBPL5, OSBPL9, OSER1, OSTF1, OTUB1, OTUD3, OTUD4, OTUD5, OTUD7B, OXR1, OXSR1, PABIR1, PABIR2, PABPN1, PACS1, PACS2, PACSIN2, PACSIN3, PAGR1, PAICS, PAK1, PAK2, PAK4, PALLD, PALM2AKAP2, PANK2, PANK4, PAPOLA, PARD3, PARG, PARK7, PARN, PARP4, PATL1, PAXBP1, PAXX, PBDC1, PBX2, PBXIP1, PCBP1, PCBP2, PCDH7, PCF11, PCGF6, PCIF1, PCM1, PCNP, PCYT1A, PCYT2, PDAP1, PDCD4, PDCD5, PDCL, PDE1C, PDE4D, PDE8A, PDHA1, PDIA6, PDLIM4, PDLIM5, PDLIM7, PDPK1, PDS5B, PDXDC1, PDZD8, PDZRN3, PEA15, PEAK1, PEBP1, PEG10, PELP1, PEX14, PEX19, PFKFB2, PFKFB3, PFKL, PFKM, PFKP, PFN2, PGAM1, PGBD3, PGK1, PGM1, PGM2, PGM2L1, PGM3, PGRMC1, PGRMC2, PHACTR4, PHAX, PHC3, PHF14, PHF2, PHF3, PHF6, PHF8, PHIP, PHKA1, PHKA2, PHKB, PHLDA2, PHLDB1, PHRF1, PI4K2A, PI4KA, PI4KB, PIAS1, PIK3C2A, PIK3C3, PIK3CD, PIK3R1, PIK3R4, PIKFYVE, PIMREG, PIN1, PIP4P2, PITPNM1, PJA1, PJA2, PKD2, PKM, PKN1, PKN2, PLA2G3, PLA2G4A, PLCG1, PLCL1, PLEC, PLEKHA3, PLEKHA4, PLEKHA5, PLEKHF1, PLEKHF2, PLEKHG3, PLEKHM2, PLEKHM3, PLEKHO2, PLIN3, PLS3, PML, PMM1, PNISR, PNKP, PNN, PNPLA2, PNPO, POGZ, POLA1, POLD3, POLR1A, POLR1F, POLR1G, POLR2A, POLR3C, POLR3E, POLR3G, POP1, POP5, POU3F2, PPAN, PPFIA1, PPFIA3, PPFIBP1, PPFIBP2, PPID, PPIG, PPIL4, PPIP5K1, PPIP5K2, PPME1, PPP1R10, PPP1R12A, PPP1R13L, PPP1R14C, PPP1R18, PPP1R2, PPP1R37, PPP1R3D, PPP1R7, PPP1R8, PPP2R3A, PPP2R5A, PPP2R5C, PPP2R5D, PPP4R2, PPP4R3A, PPP6R1, PPP6R2, PPP6R3, PRAG1, PRCC, PRDM2, PRDX6, PREX1, PRICKLE2, PRKAA1, PRKAB1, PRKAB2, PRKACA, PRKACB, PRKAR1A, PRKAR1B, PRKAR2A, PRKAR2B, PRKCA, PRKCB, PRKCD, PRKCE, PRKCI, PRKCSH, PRKD1, PRKD2, PRKD3, PRKDC, PRKRA, PRMT3, PRMT6, PRP4K, PRPF3, PRPF38B, PRPF40A, PRPF40B, PRPSAP1, PRPSAP2, PRR5, PRRC2A, PRRC2B, PRRC2C, PRUNE2, PSAT1, PSIP1, PSMA1, PSMA2, PSMA3, PSMA5, PSMD1, PSMD2, PSMD3, PSMD4, PSME2, PSME3, PSME4, PSMF1, PSMG1, PTGES3, PTK2, PTMS, PTPN1, PTPN12, PTPN14, PTPN2, PTPN23, PTPN3, PUM1, PUM2, PURB, PUS7, PWP1, PXN, QRICH1, QSER1, R3HCC1L, RAB11FIP5, RAB38, RAB3IL1, RAB8A, RABEP1, RABGAP1, RABGEF1, RABL6, RAD18, RAD21, RAD23A, RAD23B, RAD50, RAD51AP1, RAD54L2, RAD9A, RAF1, RAI14, RALBP1, RALGAPA1, RALGAPA2, RALGPS2, RALY, RAMAC, RANBP1, RANBP10, RANBP2, RANBP3, RANGAP1, RAP1GAP, RAPGEF6, RAPH1, RASAL2, RAVER1, RB1, RB1CC1, RBBP4, RBBP6, RBBP7, RBCK1, RBL1, RBL2, RBM10, RBM12, RBM12B, RBM14, RBM15, RBM15B, RBM17, RBM23, RBM25, RBM26, RBM27, RBM33, RBM34, RBM39, RBM4, RBM5, RBM6, RBM7, RBM8A, RBMS2, RBSN, RCC1, RCHY1, RCOR1, RCOR3, RECQL, RECQL5, REEP3, REEP4, RELCH, REPS1, RER1, RERE, RESF1, RETREG2, RETREG3, RFC1, RFFL, RFLNB, RGS10, RIC8A, RIC8B, RICTOR, RIF1, RIN1, RIOK2, RIPK2, RIPOR1, RIPOR2, RNASEH1, RNF113A, RNF181, RNF20, RNF213, RNF220, RNF25, RNF31, RNF4, RNPS1, ROCK1, ROCK2, RPAIN, RPAP3, RPH3A, RPL12, RPL13, RPL15, RPL17, RPL18, RPL18A, RPL19, RPL21, RPL23A, RPL27A, RPL3, RPL31, RPL34, RPL4, RPL6, RPLP0, RPLP1, RPLP2, RPP25, RPP30, RPP38, RPRD1A, RPRD1B, RPRD2, RPS17, RPS2, RPS27, RPS28, RPS3, RPS3A, RPS6, RPS6KA1, RPS6KA3, RPS6KA5, RPS6KC1, RPS8, RPTOR, RRAGC, RRAS2, RRBP1, RREB1, RRM2, RRP12, RRP15, RRP8, RRP9, RSBN1, RSF1, RSL1D1, RSRC1, RSRC2, RTF1, RTKN, RTN4, RUBCN, RUFY1, RUNX3, RWDD2B, S100A11, S100A13, S100PBP, SAAL1, SAC3D1, SACK1B, SACK1H, SAFB, SAFB2, SAMD4A, SAMD4B, SAMHD1, SAP30, SAP30BP, SAP30L, SART1, SASH1, SBF1, SBNO1, SCAF1, SCAF11, SCAF4, SCAF8, SCAMP3, SCARF2, SCD, SCFD1, SCLY, SCNM1, SCRIB, SCYL1, SCYL2, SDAD1, SDE2, SEC16A, SEC22B, SEC23IP, SEC31A, SEC61B, SEC62, SENP6, SERBP1, SERINC1, SERPINH1, SET, SETD2, SETX, SF1, SF3A1, SF3B2, SFSWAP, SGK1, SGK3, SGPP1, SGTA, SGTB, SH2B3, SH2D3C, SH3BP1, SH3BP4, SH3BP5L, SH3GL1, SH3KBP1, SH3PXD2A, SH3PXD2B, SHROOM1, SHROOM2, SHROOM4, SHTN1, SIK2, SIK3, SIN3A, SIPA1, SIPA1L1, SIPA1L2, SIRT1, SIRT2, SKA3, SKI, SKIC2, SKP1, SKP2, SLAIN2, SLC10A7, SLC1A4, SLC35H1, SLC39A3, SLC39A7, SLC4A1AP, SLC4A2, SLC4A7, SLC7A6OS, SLC9A1, SLIRP, SLK, SLTM, SLU7, SMAP2, SMARCA4, SMARCA5, SMARCAD1, SMARCAL1, SMARCC1, SMARCC2, SMC3, SMC4, SMCR8, SMG6, SMG7, SMN1, SNAP23, SNAPIN, SND1, SNIP1, SNRK, SNRNP200, SNRNP70, SNRPD2, SNTB1, SNTB2, SNW1, SNX12, SNX17, SNX2, SNX27, SNX3, SNX30, SNX5, SNX8, SOD1, SON, SORBS1, SORBS2, SORBS3, SORT1, SOS1, SOWAHC, SOX10, SOX13, SP100, SP110, SPAG7, SPAG9, SPAST, SPECC1L, SPEN, SPG11, SPIN1, SPINDOC, SPIRE1, SPRY4, SPTAN1, SPTBN1, SQSTM1, SRC, SREK1, SRF, SRFBP1, SRGAP1, SRGAP2, SRP72, SRPK1, SRPK2, SRRM1, SRRM2, SRRT, SRSF1, SRSF10, SRSF11, SRSF2, SRSF4, SRSF6, SRSF7, SRSF9, SSB, SSH1, SSH2, SSH3, SSRP1, SSX2IP, STAMBPL1, STARD13, STARD3NL, STAT1, STAT3, STAU1, STIM1, STIP1, STK10, STK11, STK11IP, STK17A, STK26, STK3, STK35, STK39, STK4, STMN1, STRAP, STRIP1, STRIP2, STRN, STRN3, STRN4, STT3B, STUB1, STX12, STX7, STXBP5, SUB1, SUDS3, SUGP1, SUGT1, SUPT5H, SUPT6H, SUPT7L, SURF2, SURF6, SUZ12, SVIL, SYAP1, SYDE1, SYMPK, SYNC, SYNE2, SYNJ1, SYNM, SYNRG, SYTL2, SZRD1, TAB1, TAB3, TACC1, TACC2, TADA3, TAF7, TAGLN2, TALDO1, TANC1, TANC2, TAOK1, TAOK3, TARBP2, TARS1, TASOR, TAX1BP1, TBC1D10A, TBC1D10B, TBC1D13, TBC1D14, TBC1D15, TBC1D22A, TBC1D25, TBC1D4, TBC1D5, TBC1D8B, TBC1D9B, TBCK, TCEA1, TCEAL3, TCEAL4, TCF20, TCF3, TCOF1, TCP1, TCP11L1, TEPSIN, TERF2, TERF2IP, TES, TESK2, TFAP2C, TFAP4, TFDP2, TFG, TFIP11, TFPT, TGFB1I1, TGS1, THOC1, THOC2, THOC5, THOP1, THRAP3, THUMPD1, THUMPD3, TIAM2, TIMELESS, TIMM8A, TIPIN, TJAP1, TJP1, TJP2, TKT, TLE1, TLE3, TLE5, TLK2, TLN1, TMEM131, TMEM184B, TMEM230, TMEM237, TMEM87A, TMF1, TMOD3, TMPO, TMX1, TNFAIP3, TNIK, TNIP1, TNPO2, TNRC6A, TNRC6B, TNS1, TNS2, TNS3, TOE1, TOM1, TOM1L1, TOM1L2, TOMM34, TOMM70, TOP2A, TOP2B, TOR1AIP1, TOR1AIP2, TOX2, TOX4, TP53BP1, TP53BP2, TPD52L1, TPD52L2, TPI1, TPMT, TPPP, TPR, TPX2, TRA2A, TRA2B, TRAF1, TRAFD1, TRAK2, TRAPPC10, TRAPPC12, TRAPPC14, TRAPPC9, TRIM2, TRIM24, TRIM25, TRIM28, TRIM3, TRIM33, TRIM47, TRIM56, TRIM9, TRIO, TRIOBP, TRIP10, TRIP12, TRMT1, TRMT13, TRPT1, TSC1, TSC2, TSC22D2, TSC22D4, TSLIG2, TSNAX, TTC1, TTC28, TTC33, TTC4, TTN, TTYH3, TUBGCP3, TUSC1, TUSC2, TWF1, TXLNA, TXNDC9, U2AF2, U2SURP, UBA1, UBA2, UBA5, UBAC1, UBAP2L, UBE2E3, UBE2M, UBE2O, UBE4B, UBL7, UBN1, UBR4, UBR5, UBXN2B, UBXN7, UCHL3, UFD1, UFL1, UGDH, UHRF2, UNG, UNK, UPP1, UQCRH, URI1, UROD, USO1, USP10, USP11, USP15, USP16, USP19, USP24, USP32, USP34, USP39, USP40, USP47, USP48, USP54, USP7, USP8, USP9X, UTP14A, UTP18, UTP20, VAC14, VAMP4, VAT1, VCL, VCP, VGLL4, VIM, VIPAS39, VIRMA, VPS13C, VPS13D, VPS26B, VPS35L, VPS4A, VPS4B, VPS50, VPS52, WAC, WAPL, WASF2, WASHC2C, WASHC3, WASL, WBP11, WBP4, WDCP, WDHD1, WDR11, WDR12, WDR24, WDR26, WDR3, WDR4, WDR44, WDR48, WDR55, WDR59, WDR62, WDR7, WDR70, WDR75, WDR77, WDTC1, WIPF1, WIPI2, WIZ, WNK1, WNK4, WRAP53, WRNIP1, WWTR1, XPC, XPO1, XPO4, XPO5, XPO6, XRCC1, XRCC4, XRCC6, XRN2, XYLB, YAP1, YBX1, YJU2, YRDC, YTHDC1, YTHDC2, YTHDF2, YWHAE, YWHAQ, YWHAZ, YY1, ZBTB21, ZBTB7A, ZC2HC1A, ZC3H11A, ZC3H12C, ZC3H13, ZC3H14, ZC3H15, ZC3H18, ZC3H4, ZC3H7B, ZC3H8, ZC3HAV1, ZC3HC1, ZCCHC17, ZCCHC8, ZCRB1, ZDHHC5, ZEB2, ZFAND5, ZFP36L1, ZFP36L2, ZFR, ZFYVE16, ZFYVE19, ZFYVE26, ZFYVE9, ZHX3, ZKSCAN1, ZMYM3, ZMYM4, ZMYND8, ZNF148, ZNF318, ZNF358, ZNF446, ZNF503, ZNF579, ZNF609, ZNF638, ZNF652, ZNF691, ZNF697, ZNF704, ZNF768, ZNF800, ZNF804B, ZNF830, ZNHIT3, ZNHIT6, ZNRD2, ZNRF2, ZRANB2, ZSCAN21, ZSWIM8, ZYX, ZZEF1, ZZZ3
